Gene lists read by software from the paper's tables and supplementary files (Rummagene). Names were converted to human gene symbols, whatever the organism studied; row order is not kept.

Genes (11): ATP5PF, F10, F11, F12, F2, F3, F5, F7, F8, F9, MAMLD1
Column: Table_10.XLSX-ChlorBN-Unnamed_29
Caption: in terms of proteins iodinated at Tyr or His residues has been reported in **Supplementary Table S10**  Click here for additional data file

Paper: PMC7925997
